Gene lists read by software from the paper's tables and supplementary files (Rummagene). Names were converted to human gene symbols, whatever the organism studied; row order is not kept.

Genes (9): INSR, IL6, G6PC1, SLC2A4, GAPDH, IL10, IL13, IRS2, IL22
Column: 13071_2017_Article_2400.nxml--Gene
Caption: we determined the relative expression levels of designated inflammatory or anti-inflammatory cytokines (TNF-α, IL-6, IL-**1**)  Real-time quantitative PCR primer sequencesGAPDHReverseIRS-1IRS-2INSRG6PCGLUT4TNF-αIL-6IL-1βTGF-β1IL-10IL-13IL-22IL-33

Paper: PMC5625765
